Paper: PMC12328372
Source: Rummagene, which extracts columns of genes from supplementary tables. Genes are given as human symbols even where the study used another organism, and not in the table's order.

Column: Table7.xlsx-Screening_raw_data-Cabin
Genes (6): C2 C7 C3 C5 C4A C6
